Source: Rummagene, which extracts columns of genes from supplementary tables. Genes are given as human symbols even where the study used another organism, and not in the table's order.

Genes (6): BAX, DPYD, PDCD5, PLPP3, TNFRSF4, TP73
Column: 1755-8166-7-1.nxml--Gene
Caption: to 80% of tumors [16-18] and results from an unbalanced t (1;19) (q10; p10) [19,**2**]  Biological process of altered genes identified by MLPA in pediatric glioma and of neighbour genes located in the critical deleted regionsTNFRSF18TTLL10SDF4ARHGEF16LRRC47SMIM1WRAP73TPRG1LMEGF6PRKAA2C1orf168PTBP2ANKRD27DPY19L3CEP89SLC7A9TDRD12NUDT19RGS9BPFTOLNTN5PP1R15ANUCB1CD37PPFIA3CGBTYS1DHDH

Genes (24): ANKRD27, ARHGEF16, CD37, CEP89, DHDH, DPY19L3, FYB2, LRRC47, MEGF6, NTN5, NUCB1, NUDT19, PPFIA3, PRKAA2, PTBP2, RGS9BP, SDF4, SLC7A9, SMIM1, TDRD12, TNFRSF18, TPRG1L, TTLL10, WRAP73
Column: 1755-8166-7-1.nxml--Neighbor_genes

Paper: PMC3905963
